Source: Rummagene, which extracts columns of genes from supplementary tables. Genes are given as human symbols even where the study used another organism, and not in the table's order.

Genes (8): MSX1, MSX2, PAX3, PAX7, SNAI1, SNAI2, SOX2, SOX9
Column: srep30852-s1.docx-0-Gene_name
Caption: Supplementary Information

Genes (28): CDH1, CDH2, DCT, GAPDH, KLF4, KRT14, MMP3, NANOG, NEFM, NKX3-2, NTRK2, PAX3, POU5F1, PPARG, RUNX2, SNAI2, SOX10, SOX2, SYP, TAF1, TAF10, TAF12, TAF5, TAF6, TBP, TP53, TYR, TYRP1
Column: srep30852-s1.docx-1-Gene
Caption: Supplementary Information

Paper: PMC4976350
